Paper: PMC13186121
Gene lists read by software from the paper's tables and supplementary files (Rummagene). Names were converted to human gene symbols, whatever the organism studied; row order is not kept.

Column: v1.xml-Table_5-Gene
Genes (13): CSF2RB CUX2 GK5 IRAK3 KRT79 MPPED2 PBX3 PHACTR2 RAB11FIP4 RYR2 SKAP1 SLC7A7 TTN
